Source: Rummagene, which extracts columns of genes from supplementary tables. Genes are given as human symbols even where the study used another organism, and not in the table's order.

Genes (641): A2M ABCC4 ACE ACHE ACKR3 ACLY ACSL4 ACSM1 ADA2 ADAM28 ADAMTS12 ADAMTS2 ADAMTSL2 ADCY3 ADGRA2 ADGRB3 ADGRE2 ADGRG1 ADRA2A AEBP1 AKR1B10 ALDH3A1 ALPK2 AMPD3 ANGPTL2 ANKRD29 ANLN ANTXR1 ANXA13 ANXA2 APOL3 AQP1 AQP4 ARHGAP31 ARPP21 ARSJ ASPM ATP10A ATP13A4 B3GALT4 B3GNT5 B3GNT9 BARD1 BCAT1 BCL2 BCL2A1 BHLHE41 BICC1 BICDL1 BIRC3 BMAL1 BMP8A BTG2 C1orf116 C5AR1 C7 CA14 CAMKK1 CAPG CAPN2 CARMIL3 CCDC17 CCDC196 CCDC80 CCL18 CCL19 CCL2 CCL21 CCL23 CCN1 CCN4 CCNA2 CCR2 CCR5 CD101 CD109 CD1E CD22 CD24 CD248 CD300LG CD3G CD5 CD79A CD83 CD84 CD93 CDC6 CDC7 CDCA5 CDCP1 CDH11 CDH6 CDK1 CDKN1A CDKN2B CDT1 CENPE CENPF CENPU CENPV CERCAM CFTR CHAF1B CHI3L1 CHST10 CHST3 CHST4 CHST9 CIITA CILP CIP2A CIT CKAP2L CLDN10 CLDN11 CLDN4 CLSTN2 COL12A1 COL14A1 COL16A1 COL1A1 COL1A2 COL3A1 COL4A1 COL4A2 COL4A3 COL4A4 COL5A1 COL5A2 COL6A3 COL8A2 CPA3 CPXM2 CPZ CRACD CRISPLD2 CSF2RB CTSW CUX2 CXCL10 CXCL6 CXCL9 CXCR4 CXXC4 CYP1A1 CYP2C19 CYP3A7 CYP3A7-CYP3A51P DACT1 DACT3 DAGLA DCDC1 DCDC2 DCN DDX3Y DERL3 DHRS2 DHRS9 DKK3 DNAH2 DNAJC12 DNM1 DOCK11 DOK6 DPPA4 DPT DPYSL3 DTL DTNA DUSP8 E2F1 EBPL ECT2 EDN2 EFCAB13 EFEMP1 EGR1 EGR2 EHD4 EIF1AY ELAPOR2 ELOVL7 EMILIN1 EMILIN2 EMP1 ENPP2 ENPP7 EPCAM EPHA3 EPHB2 EPHB3 EPPK1 ESCO2 ESPNL ETV7 EVC EVC2 F13A1 F2RL1 F3 FABP4 FABP5 FAM111B FAM13C FAM151A FAM171B FANCD2 FANCI FAT1 FBLN1 FBLN2 FBLN5 FBN1 FCAMR FCGBP FCGR2A FCN1 FGF14 FHL2 FICD FILIP1L FITM1 FKBP10 FLNA FLT3 FMN1 FMO1 FMO2 FMOD FNDC1 FOS FPR3 FRAS1 FREM2 FSTL3 FUT4 FZD7 GABRB3 GAL3ST4 GALNT6 GAS7 GCHFR GCNT4 GDF15 GEM GINS2 GINS4 GJA5 GJC1 GLIS2 GNMT GOLGA6C GOLGA8B GOLM1 GPC3 GPC4 GPNMB GPR132 GPR174 GPR176 GPR88 GPRC5B GPRIN3 GPX2 GRID1 GSDMB GSN GSTA2 HEBP2 HEG1 HELLS HEPH HEYL HGF HK1 HKDC1 HLA-DOA HLA-DQA1 HMMR HNRNPU HOMER1 HPSE HS3ST2 HSBP1L1 HSD17B14 HSPA2 HSPA4L HSPB8 HSPG2 ICAM1 IGLL5 IGSF3 IL1B IL20RB IL32 IL4I1 IP6K3 IRF4 ISLR ITGA3 ITGA4 ITGA9 ITGAM ITGAX ITGB2 ITGBL1 ITIH5 ITK IZUMO4 JCHAIN JUN KCNAB2 KCNJ16 KCNJ5 KCNN2 KDELR3 KDM5D KIF20A KIF21B KIFC1 KIRREL1 KLF4 KLHDC1 KLHL29 KLHL6 KPNA2 KRT7 LAIR1 LAMA2 LAMA3 LAMC3 LAX1 LBX2 LCN2 LGALS3 LGALS4 LGR6 LILRB4 LINGO4 LOXL1 LOXL4 LPL LRATD1 LRCOL1 LRRC32 LRRC4C LSP1 LTBP2 LTBP4 LUM LXN LY6G5B LYZ LZTS1 MAB21L2 MAFF MAP1B MAP9 MAPK4 MCM2 MCM4 MCM5 MCM6 MEP1B MFAP4 MGP MKI67 MMP19 MMP2 MMP9 MOGAT3 MOXD1 MRAS MRC2 MSN MSR1 MT1E MT1F MT1G MT1H MT1M MT1X MTCL2 MTHFD1L MTHFD2 MUC6 MVP MXRA5 MYC MYO7B MYOF MYOM1 MZB1 NALCN NAV3 NCAM2 NCAPG NDC80 NEB NES NEU4 NEXN NFASC NIBAN1 NLGN4Y NOTCH3 NPBWR1 NPIPB15 NRARP NRCAM NRG1 NRSN2 NUSAP1 NYNRIN OAT OLFM1 OSBPL3 OSMR P2RY1 PACSIN3 PAPLN PAQR4 PAQR5 PARM1 PCDH7 PCDHGA12 PCDHGB4 PCDHGC3 PCNX2 PCSK5 PDGFA PDGFD PDGFRA PET100 PFKP PHLDA3 PHYHIP PIGR PIK3CG PIK3IP1 PILRA PJVK PKD1L2 PKM PLA2G2A PLA2G4C PLA2G7 PLAU PLAUR PLCE1 PLCH2 PLCL1 PLCXD3 PLD4 PLIN2 PLP2 PLPP2 PLVAP PLXDC2 PLXNC1 PMEPA1 PODN PODXL PODXL2 PPP1R1A PPP1R3G PRC1 PRELP PREX2 PRICKLE1 PRKAA2 PTGDS PTGIS PTK7 PTPN14 PTPN7 PTTG1 PVALB PZP QSOX1 RAD51AP1 RAMP1 RASD1 RASEF RASGRP1 RASL10B RCAN2 RET RGCC RGS4 RHBG RIMS3 RMI2 RNASE1 RNF150 RPS4Y1 RRAD RRM2 RTN1 SAMD11 SAT2 SCD SCN2A SCN7A SCRN1 SEMA3C SEMA3D SEMA4A SEMA7A SERPINB8 SERPINE1 SFRP5 SGCA SGCD SGK1 SIGLEC8 SIK1 SIRPB1 SLAMF7 SLAMF8 SLC12A8 SLC16A3 SLC1A3 SLC2A12 SLC2A6 SLC34A1 SLC34A2 SLC38A1 SLC44A3 SLC4A10 SLC5A1 SLC6A13 SLC6A2 SLC6A6 SLC6A8 SLC7A1 SLCO1A2 SLCO1B3 SLCO2A1 SLFN11 SLIT2 SLITRK3 SMOC2 SNAP25 SOAT2 SOCS3 SOD3 SORCS2 SORT1 SOX4 SOX9 SPATA18 SPECC1 SPHK1 SPINT1 SPON1 SPP1 SPSB1 SQLE SRPX2 SSC5D SSPN STPG3 SUSD1 SUSD2 SVEP1 SYT11 TACSTD2 TBL1Y TCF19 TCP10L TERB2 THBD THBS1 THBS2 THY1 TIGAR TLR5 TLR7 TLR8 TMED3 TMEM144 TMEM150B TMEM154 TMEM45B TMEM92 TNC TNFRSF10A TNFRSF10C TNFRSF11A TNFRSF12A TNFSF15 TNXB TOP2A TOP6BL TP53I3 TPPP2 TPSB2 TREM2 TRHDE TRIM22 TRPM2 TRPV2 TSPAN13 TTC36 TTC6 TTC9 TTLL2 TTYH3 TYMS TYW1B UBD UBXN10 UGT3A2 UHRF1 UNC5B UPP2 USP9Y UTY VCAN VCL VDR VWA5A VWF VXN WDFY4 WDR62 WDR76 WIPF3 WNK2 WNT4 XYLT1 ZFP69B ZFY ZGLP1 ZMAT3 ZNF469 ZNF827 ZNF888 ZWINT
Column: 41598_2025_15191_MOESM1_ESM.xlsx-Table_S1-List_of_differentially_expressed_genes_between_CE1-high_and_CE1-low_control_identified_by_limma_analysis

Paper: PMC12361429
